Paper: PMC13708131
Gene lists read by software from the paper's tables and supplementary files (Rummagene). Names were converted to human gene symbols, whatever the organism studied; row order is not kept.

Column: v1.xml-Table_2-Genes
Genes (6): SNCG, GAPDH, PLSCR1, VCF2, ASPG, POLR2J2
